Paper: PMC10018745
Gene lists read by software from the paper's tables and supplementary files (Rummagene). Names were converted to human gene symbols, whatever the organism studied; row order is not kept.

Column: v1.xml-Table_1-Pathway
Genes (63): FUT6, ST3GAL5, GALNT10, GALNT14, SPOCK1, GALNT5, ST6GALNAC4, NDST1, TMTC2, HAS3, B4GALT1, ALG12, GFUS, HEXB, ST8SIA1, GBA1, GCNT3, OGA, ALG13, LFNG, ST3GAL4, NEU1, FUT2, GCNT2, UAP1, ALG3, MGAT3, C1GALT1C1, FUT5, FUT8, HAS2, B3GNT5, MAN1B1, MANEA, POGLUT1, B3GLCT, ST6GALNAC1, ST8SIA2, ST6GALNAC2, ST8SIA4, GALNT13, ST3GAL6, GALNT4, MGAT4A, GALNT7, GALNT2, C1GALT1, HS6ST2, SULF1, CHSY3, SLC35B4, HS3ST2, SLC35F5, ST6GAL1, GALNT3, MAN1A2, CHPF, UGT2B17, FUT4, ST6GALNAC5, SPOCK3, UGT2B7, GALC
